Paper: PMC6185846
Source: Rummagene, which extracts columns of genes from supplementary tables. Genes are given as human symbols even where the study used another organism, and not in the table's order.

Column: pone.0205762.s002.docx-0-Upregulated_protein; pone.0205762.s002.docx-1-Upregulated_protein; pone.0205762.s002.docx-2-Upregulated_protein; pone.0205762.s002.docx-3-Upregulated_protein
Caption: **S2 Table**  Mean spectral counts of upregulated proteins in tear fluid in relation to clinical eye manifestations.The mean spectral counts were calculated for the five most upregulated proteins in tear fluid of pSS patients and controls in relation to the objective DED manifestations investigated. Patients were divided into two groups based on severity of eye examination parameters; namely non-pathological and pathological. The individuals within each of the non-pathological and pathological groups depend on the cut-off values for each eye examination parameter. The non-pathological pSS group represented measurements of dry eye examinations within the normal range, and could hence serve as an additional positive control. The DED manifestations accounted for include TFBUT (controls n = 11, non-pathological pSS n = 0, pathological pSS n = 11), Schirmer’s test (controls n = 10, non-pathological pSS n = 2, pathological pSS n = 9), ocular surface staining (controls n = 11, non-pathological pSS n = 2, pathological pSS n = 9), and corneal staining (controls n = 11, non-pathological pSS n = 6, pathological pSS n = 5).(DOCX)  Click here for additional data file
Genes (5): ACO2, APEX1, CPNE1, LMO7, PRDX3
